Paper: PMC9850815
Source: Rummagene, which extracts columns of genes from supplementary tables. Genes are given as human symbols even where the study used another organism, and not in the table's order.

Column: 13578_2023_960_MOESM2_ESM.docx-1-Gene
Caption: HUVECs or HEK**2**  Additional file2: Table S1. The list of siRNA sequence. Table S2. The list of primer sequence. Table S3. The list of antibodies
Genes (9): VEGFA, MCL1, PDK1, TET3, SLC2A1, HMOX1, TET1, TET2, CCND1
